Paper: PMC13069286
Source: Rummagene, which extracts columns of genes from supplementary tables. Genes are given as human symbols even where the study used another organism, and not in the table's order.

Column: mmc2.xlsx-Table_S1-Unnamed_1
Genes (12): RPS9 RPS24 RPS6 RPL18 RPL13 RPL4 RPS10 TNNT1 RPS16 RPL35 RPS21 RPS15A
